Paper: PMC3938718
Gene lists read by software from the paper's tables and supplementary files (Rummagene). Names were converted to human gene symbols, whatever the organism studied; row order is not kept.

Column: pone.0090398.s001.xlsx-2_donors_gene_expression-Myogenic_TFs
Caption: using a qPCR array for genes associated with the myogenic process (Figure 5A and **Table S1**)  (XLSX)  Click here for additional data file
Genes (52): ACTA1, ACTN3, ACVR2B, AKT1, AKT2, BMP4, CAMK2G, CAPN2, CAPN3, CASP3, CAST, CS, DAG1, DES, DMD, DMPK, FGF2, HK2, IGF1, IGF2, IGFBP3, IGFBP5, IKBKB, IL1B, IL6, MAPK1, MAPK14, MAPK3, MAPK8, MMP9, MSTN, MUSK, MYF5, MYH1, MYH2, MYOD1, MYOG, MYOT, NEB, PAX3, PAX7, PDK4, PPARGC1A, PPARGC1B, TGFB1, TNF, TNNC1, TNNI2, TNNT1, TNNT3, TTN, UTRN
